Gene lists read by software from the paper's tables and supplementary files (Rummagene). Names were converted to human gene symbols, whatever the organism studied; row order is not kept.

Genes (6): CTLA4, IL10, CCL17, IL6, CD86, CCL22
Column: 12967_2026_8835_MOESM1_ESM.docx-8-Gene

Paper: PMC13555968
